Gene lists read by software from the paper's tables and supplementary files (Rummagene). Names were converted to human gene symbols, whatever the organism studied; row order is not kept.

Genes (57): ABCG2 ALDH1A1 ALDH1A3 ANPEP AQP1 ASCL2 BOC CA2 CCND2 CD200 CD24 CD44 CFTR CHD7 CORO1C CXCL2 EBF1 EIF4B ENG EPHB2 EZH2 FOXA2 FOXA3 FOXG1 GLI1 GPX2 HAPLN1 HOPX IDH1 KDR KIT KRT14 LATS2 LGR5 LRATD1 LY6D LYZ MESP1 MESP2 MET MME MYC NCAM1 NFE2 OLFM4 ORC6 PROM1 QPCTL RNF43 RUNX1 SMOC2 SOX17 STMN1 TCF4 TFRC TOX3 UGT8
Column: mmc11.docx-0-ID

Genes (58): AFMID AFP ANPEP APC AQP1 ASCL1 ASCL2 AXIN2 AZGP1 BAZ2B BMI1 BOC C6orf62 CA2 CAMK2N1 CCL5 CCND2 CD200 CD24 CD33 CD38 CD44 CDCA7 CDK6 CEBPA CFTR CHD7 CORO1C CXCL2 DBX1 DBX2 DNMT3A DPP4 EBF1 EEF1A1 EGFR EIF4B EMX1 EMX2 ENG EPHB2 ETS2 ETV1 EVI2A EZH2 FABP7 FBLIM1 FBXO27 FERMT1 FOXA2 FOXA3 FOXG1 GATA1 GATA2 GATA3 GATA4 GFAP LRATD1
Column: mmc9.docx-0-EnsembleID; mmc9.docx-0-GeneName

Genes (55): GFI1 GLI1 GPC3 GPM6A GPSM2 GPX2 H3-3B HACD3 HAPLN1 HEPN1 HES1 HNRNPH1 HNRNPL HOPX ICAM1 IDH1 IKZF1 IRX3 ITGAM KDR KIT KLK10 KRT14 LATS2 LGR5 LRIG1 LY6D LYZ MBOAT1 MESP1 MESP2 METTL3 MLLT10 MME MYB MYC NANOG NCAM1 NEK5 NELL2 NFE2 NFIA NFIB NKX2-5 NODAL NT5E OLFM4 OPHN1 ORC6 PABPC1 PAX6 POU5F1 PROM1 PTK7 PTMA
Column: mmc9.docx-0-EnsembleID_1; mmc9.docx-0-GeneName_1

Genes (49): ABCG2 ALDH1A1 ALDH1A3 CRIPTO DNER MET PTPRC PTPRG PTPRO PTPRS PTPRZ1 QPCTL RAB42 RBM6 RGMB RNF43 RUNX1 SET SLC12A2 SMAD2 SMOC2 SOX1 SOX11 SOX17 SOX2 SOX3 SOX4 SOX9 SPDYE1 SPDYE5 SPHKAP SRGAP2C STMN1 STMN2 TAL1 TATDN3 TCF12 TCF4 TFDP2 TFRC THY1 TIPE1 TOX3 TRA2A TSPAN6 UGT8 VEGFA ZBTB8A ZNF793
Column: mmc9.docx-0-EnsembleID_2; mmc9.docx-0-GeneName_2

Genes (7): BOC CCND2 GLI1 LGR5 MYC RNF43 SOX17
Column: mmc13.docx-0-Table_S4_Detail_of_KEGG_enrichment_analysis_and_genes_including_in_interested_enrichment_pathways_2

Genes (9): ANPEP CD44 ENG EPHB2 LGR5 LY6D MESP2 QPCTL TCF4
Column: mmc12.docx-0-id

Paper: PMC10776661
